Paper: PMC9906382 (part 3 of 3)
Gene lists read by software from the paper's tables and supplementary files (Rummagene). Names were converted to human gene symbols, whatever the organism studied; row order is not kept.

Column: EMMM-15-e16554-s006.xlsx-b-cat_signature-symbol
Caption: H3K27Ac and H3K4me3 compared with repressive H3K27me3 marks in different T‐ALL cell lines (Fig **EV2**)  Dataset EV2  Click here for additional data file
Genes (152): HINT1, PPP1R12A, ATM, RPL27A, NKTR, MED22, SUGP1, SERINC5, TOM1, KMT2A, NECAB3, HERC1, MDH2, RBM15, GLP1R, SNX5, PPAN-P2RY11, CUL5, TIMM22, RPS11, NCAPG, SLC25A11, LAMP1, SREK1, ERCC6L2, CREBZF, SSR1, DNAJB14, ARF3, MFSD8, DDHD2, CDK6, FAM76A, ZFC3H1, NIF3L1, ATP2B2, SUPT4H1, RPL37, AKAP11, SSH2, TTC32, TAOK1, PCMTD1, COASY, LIN7C, MMS22L, SMC1A, SEC62, RPL17, CEP350, GRWD1, PTPN4, SPRTN, MRPS14, ZNF850, TCF7, RFC3, MAK16, TEX2, AKAP1, SCFD1, IMP3, YOD1, SLC25A4, ATAD3A, BTBD10, BCLAF1, POLR1C, COX18, ZFP91, SAP18, CD55, HSBP1, MRPS7, RBPJ, COX11, MATR3, SMC4, CDC20, INTS9, IFT46, FRMD4A, TFRC, PAXBP1, NRTN, VMP1, DFFA, MAPK14, HDAC6, MGME1, FZD6, RPS6, GRB2, FAM135A, RPL10A, DHX37, DDX20, RAB33B, MCM3AP, RPL12, COL6A1, CDC5L, CYSLTR2, PRDX1, RPS28, NRBF2, AGA, MYB, ZNF136, ABHD18, HELQ, SACK1F, VDAC3, NANP, NOL11, SIRT5, SAR1A, PPCDC, DENR, COPB2, DGUOK, RFC5, ZDHHC5, ECHS1, RPS19, ZFP64, RRAGA, FGFR1OP2, NUDC, KIN, PDS5A, TGOLN2, TRIM37, PARP2, DLGAP4, UHRF2, TADA3, IFITM5, STXBP4, NAA38, UBR3, PIH1D1, ATF7, P2RY11, LARP1B, UPF3A, ANKRD13C, GPATCH3, WDR6, FOS, ATF4, KPNA2
